Paper: PMC3181641
Source: Rummagene, which extracts columns of genes from supplementary tables. Genes are given as human symbols even where the study used another organism, and not in the table's order.

Column: DialoguesClinNeurosci-3-7.nxml--Gene
Caption: Partial list, of selected mutant, genes that cause monogenic neurological disordersHDATISCN4AVHLDRPLASMN1SOD1PS1PS2FAPARK2
Genes (9): PSEN2 SMN1 HTT ATN1 VHL SCN4A PRKN SOD1 PSEN1
